Gene lists read by software from the paper's tables and supplementary files (Rummagene). Names were converted to human gene symbols, whatever the organism studied; row order is not kept.

Genes (34): TFRC, HPX, CALR, STEAP3, CP, SLC40A1, CD163, GAST, IREB2, SLC25A37, HMOX1, CYBRD1, FXN, FTL, HJV, HP, HAMP, GSTP1, CUBN, TNF, FTH1, SLC11A2, PGRMC2, EXOC6, HEPH, DHCR7, HMOX2, FLVCR1, TFR2, PGRMC1, HFE, ACO1, HEPHL1, TF
Column: 1471-2350-9-18.nxml--HUGO
Caption: arrays within the regions for which we did partial resequencing are displayed in Table **7**  Number of SNPs on different genotyping arrays within each gene region of NHLBI resequencing. Note that in all cases the entire region was not resequenced and so the first two columns are conservative and refer only to the sample of 47 people of European descentACO1CYBRD1FLVCRHAMPHCP1HEPHHFE2IREB2PGRMC1PGRMC2TFTFR2TFRC

Genes (13): CP, FTH1, FLVCR1, HAMP, TF, SLC11A2, HEPH, ACO1, IREB2, TFR2, SLC40A1, TFRC, CYBRD1
Column: 1471-2350-9-18.nxml--Unnamed_0

Genes (12): HAMP, TF, HJV, FLVCR1, HEPH, IREB2, PGRMC1, CYBRD1, TFRC, PGRMC2, ACO1, TFR2
Column: 1471-2350-9-18.nxml--Gene

Paper: PMC2289803
